Gene lists read by software from the paper's tables and supplementary files (Rummagene). Names were converted to human gene symbols, whatever the organism studied; row order is not kept.

Genes (13): B2M COL10A1 FLG GAPDH IVL KRT1 KRT10 KRT14 PPARG RUNX2 TP63 UBC UBE2D2
Column: 41598_2019_Article_54797.nxml--Gene

Paper: PMC6892794
